Paper: PMC6488142
Gene lists read by software from the paper's tables and supplementary files (Rummagene). Names were converted to human gene symbols, whatever the organism studied; row order is not kept.

Column: CAM4-8-1806.nxml--Target
Caption: Currently reported potential therapeutic targets of BC included transcription factors (TP53, EP300, E2F3/SOX**4**)  Potential therapeutic targets and signaling pathway for bladder cancerAKTERBB2EGFRVEGFRCDK4/6AG‐α3β1GLI1/2FGFR3TP53ARID1ARB/CDKN1A
Genes (7): AKT1, EGFR, ERBB2, FGFR3, ARID1A, KDR, TP53
